Paper: PMC11871282 (part 8 of 14)
Source: Rummagene, which extracts columns of genes from supplementary tables. Genes are given as human symbols even where the study used another organism, and not in the table's order.

Column: 12672_2025_1989_MOESM2_ESM.xlsx-Upregulated_Microaaray-GSE136735
Genes (572): SNTB1, REEP6, NANOS3, TLDC2, RNF43, TMEM97, CPNE7, NFE2L3, PROC, MUC20, MELTF, CEACAM6, CLCN5, LHFPL7, RBP1, GZF1, LSM14B, PXDN, IGFL2, SOX11, KCNE4, CCNO, HOXA9, TGFBR1, CCL20, CDK8, LOX, UACA, TRIM29, ASCL2, GDF15, C1orf53, NID2, SFRP4, CHPF, APLN, PEDS1, F2RL2, POMP, COL1A2, SRPX2, EPHX4, TACSTD2, BMP8A, SRSF6, HNF1A, SEMA5B, GYG2, CEACAM3, KCNJ14, GALNT4, F2R, CXADR, SNAI1, CXCL5, ERO1A, ECE2, ASPN, SERPINH1, SHISA2, IBSP, TRIB3, BFSP1, LACC1, SGO2, CEP55, HIGD1B, POSTN, SLC12A2, COPG2, IGFBP3, ANXA3, NETO2, ANKH, NEURL3, SLC19A3, MSR1, TNFSF11, TMC5, DCBLD1, TNFSF4, NREP, LUM, HKDC1, PTBP3, ADAMTS12, PCSK9, CEL, OCLN, HSPH1, GTF2F2, FAM3B, TGFB2, ATP9A, ACAN, TNNI3, IYD, STT3B, SLC52A2, PODNL1, SPP1, NKD2, ADAMTSL2, GGH, CRISPLD1, BAMBI, LY6G6D, ZNF703, HTRA3, AZGP1, MME, SSR3, PLCB4, BATF2, AKR1C4, GOLT1A, BAIAP2L1, TTC39B, FREM2, IARS1, CHST1, PRRG1, ITGB6, INHBB, KRT38, CMTM2, PSAT1, UGGT2, MEX3A, SLC16A1, IL20RA, CLDN1, PRPS2, ALKAL1, MAL2, COL5A1, ACTL10, WNT2, PLXNC1, UNC5B, NXT2, PLOD2, GPX2, LGR5, AGT, WWC1, SLC39A4, INHBA, PFDN4, SOX4, PLAU, CEACAM5, RPRM, CORIN, PDPN, FERMT1, GRHL2, TNFRSF11B, PCCA, CDX2, LOXL2, XIRP2, CTHRC1, MFAP2, ZNF99, IL11, COMP, FN1, FIBIN, TNNC2, OLR1, IL22RA1, SLC38A5, DKK2, ALDOB, SRD5A1, DCAF13, ACE2, LTBP1, SQLE, EPOP, IER5L, MYO1B, RNF19B, PRDX5, OR51E1, CNIH3, LNX2, UQCC6, CYP2B6, FGF1, POC1B, COL9A1, KDF1, KIRREL1, STK38L, PRAP1, AVL9, MOCOS, ARL9, CRB3, GPR180, ETV4, ARHGEF28, OLFML2B, MACC1, C6orf15, DACH1, ZFP69B, FREM1, TMSB15A, PTGER3, CST1, KRT80, GPR160, ICA1, TLCD1, VASH2, QPCT, LRP12, GPC4, SLC46A3, ITGBL1, PRKD1, ESM1, IL1RAP, RPP40, DUSP14, TNFSF15, PDZD8, SAXO5, SACK1D, ANKRD22, POGLUT2, EPPK1, HMGB3, FOLR1, ZSWIM4, DHCR7, EIF6, AK4, PRR5L, ANO1, GPR35, MYEOV, ASB9, GRP, THBS2, DYNLT3, CBX2, SLC5A6, NEBL, SGCD, PLEKHS1, LZTS1, RANBP17, CDH3, JCAD, SANBR, ITGA1, EDNRA, GNG4, ALG1, C1QTNF6, ANXA9, ERP27, VSNL1, VEGFA, PLXDC2, CENPN, ANTXR1, PCDH18, POF1B, KICS2, SULT2B1, ENC1, ISLR, DUOXA2, ERBB3, TNFRSF12A, HES2, PSORS1C1, ATP2C1, RAB15, ALDH1B1, CDCP1, TJP2, TSPAN6, COL3A1, SLC1A7, KRT23, SLC16A3, KLK6, PERP, FBN2, COL1A1, FLT1, DIAPH3, PLPP2, UBE2C, CYP2S1, KRT18, CCDC34, JUP, KIF26B, SMOX, HOXA10, NR0B2, CEMIP, MMP7, KLK8, DIO2, SLC7A11, APOBEC1, HCAR3, HS6ST2, OXTR, IRS1, MYO6, PITX2, STRA6, KIF23, NICOL1, AXDND1, COL12A1, CDH6, TMTC4, TUFT1, H4C12, MXRA5, CD24, OLA1, DPY19L2, HECW2, KDELR2, MMP14, LRRC15, GRM8, TMEM158, KIAA1217, RHOBTB1, PMEPA1, COL24A1, SLIT3, DPY19L1, CD46, GPT2, MMP1, DPEP1, VWA2, CXXC4, TMEM139, TAC3, CRIPTO, AUNIP, HMGA2, ADGRF5, FJX1, TBC1D16, EPSTI1, PRSS33, SULF1, CDH2, SPOCK1, RGS5, SPINK13, RFLNB, ZNRF3, NECTIN4, WNT11, AURKA, PARD6B, FOXQ1, SULF2, PYCR1, CLDN2, FNDC1, OVOL1, GRIN2D, CIBAR1, MLXIPL, THEM6, LRP4, AMMECR1, NOX4, CXCL8, SLC39A10, ANLN, FOXS1, P3H4, SLCO4A1, MAP3K20, FZD8, NR6A1, RUBCNL, SLC6A4, FAT4, TMPRSS4, FAP, CFAP92, ZNF469, NAT8, FOXL1, ESRP1, FMO3, LAPTM4B, COL4A2, MATN3, AOAH, RUNX1, TNS4, CXCL17, LARGE2, CHRM3, OTUD6B, BNIP5, UCHL3, SGO1, MET, TRIM31, PRSS22, MMP3, HMCN1, CYP4F3, MIPEP, CHDH, FCGR3A, ADGRG1, PARPBP, IL1A, CCND1, SLC35D3, GJB2, GALNT6, TEAD4, SLC25A15, ITGA11, DSCC1, H2AC6, MMP11, EEPD1, LRRC36, AGMAT, COL5A2, AJUBA, ISM1, ANOS1, EGFL6, CDH11, PROM1, TRPM2, H4C11, BZW2, CMTM8, SIX1, HOXB6, NFS1, SLC3A1, KDELR3, SORD, PRL, MRPS17, RIPK4, TMEM132A, SALL4, CHMP4C, NR1I2, TMTC3, CST2, SGIP1, CCDC112, TMPRSS13, PABPC4L, OSM, TGFBI, LAMP5, COL8A1, MEST, AMACR, TMEM38B, YAE1, MCEMP1, NDFIP2, DNAH14, NTM, C1QTNF5, HOPX, CERS6, SYT7, PPP1R13L, GTF2IRD1, LRATD2, S100A2, PCDHB9, PLEK2, RBM41, RNF183, CTSV, TREM2, ANKRD30BL, AXIN2, PADI1, RAD54B, GPR143, DACT1, EGR2, SLC6A6, ARID3A, VCAN, EVA1A, MOSPD1, FHL2, PLOD1, NALCN, FAM91A1, RASAL2, LMTK3, PPBP, ADAM12, PABPC1L, LRATD1, WNT5A, RAI14, TSPO2, SLC5A1, HILPDA, MBTPS2, SIM2, APOC1, ZDHHC20, APOC2, FAM199X, SOX9, DCBLD2, METTL27, SCD, FZD10, PLAGL2, TMEM200A, SPRR2A, SPARC, GDA, KRT6B, COL4A1, CKAP2, SATB2, ACSL6, ECT2, GK, TOX3, CCN4, LAMC2, LMO7, TGM2, FNDC11, SPRY4, COL10A1, FABP6, RBAK, BTBD16, ATP7B, SAPCD2, PLPP4, POLR1G, PHOSPHO2-KLHL23, CASK, CEBPA, DCSTAMP, RGS4, MAPK8, NOXO1, GPSM2

Column: 12672_2025_1989_MOESM2_ESM.xlsx-Upregulated_RNAseq-GSE200427
Genes (1226): ZNF623, SSTR5, TRMT6, DNAJC21, SGO2, ADAMTS4, SUPT20H, LYPD3, GTF3A, IGFL4, PLAG1, SLC25A15, BACE2, DDX11, FCHO1, WDR72, TOP2A, PIBF1, HMGB3, AKAP11, GALNT6, AHCY, CXCL10, FCGR1A, MYO6, MTFR1, COL12A1, PRKCG, XPO5, MELK, ADAM8, CDC16, CEP152, CPNE7, PLEKHG4, AURKA, UBE2T, GRHL2, MATN3, POLQ, SLC5A9, USP45, NEB, RACGAP1, MSANTD2, PLEKHG1, BOP1, ICAM5, ABCC10, CCDC34, GUF1, HAPLN3, CELSR1, THEM6, PODNL1, FGFRL1, GZMB, WDR12, PODXL, NEK5, ARID3C, TRNT1, NPW, SLC2A3, SPRY4, FERMT1, INHBB, HES7, SFTA2, SLC38A5, ABHD2, AJUBA, CDC6, NDC80, HASPIN, NSMF, NPFFR1, NECTIN4, GLS2, WNT8B, GPT2, USPL1, PPM1H, DCLRE1C, FAM111B, ANKRD30BL, CTLA4, ALPG, CCAR1, SLC7A11, ITGBL1, SP6, SC5D, DNM1, PERP, ANOS1, RAD54L, LHFPL3, FAM76B, PHF14, ETV4, SCN2A, KLHL17, PRR7, GRM8, FKTN, FOXQ1, ARHGAP39, MROH6, KICS2, RESF1, PKMYT1, CCNB1, TEX30, FANCD2, CENPI, CEP55, LRP8, UBD, STC2, SS18L1, GABRE, TEDC2, ZNF107, ZNF239, CENPE, HYAL3, NFE2L3, FOXS1, FASN, GNL3, CXCL2, ESCO2, UGGT2, NPSR1, STRN, NAA20, ATR, RAD54B, ANTXR1, NKD2, ADAMTS6, KLHL32, DCUN1D2, BUB1, IRX5, PRMT3, UCHL3, CDH16, BRIX1, KIF21B, TMTC4, PERM1, PUS7L, MYO7A, ANKRD10, WNT2, ENTR1, ATAD2, SCD, TMC7, ADGRL4, MEST, NIP7, CLDN16, NAA25, CDCA4, TRIP13, DGKH, LRIF1, ERO1A, NCOA7, PHIP, CDK1, RHOBTB1, MMP12, TIMELESS, RUBCNL, CSE1L, ATAT1, SGO1, SPDL1, CCNP, CDK6, WASHC4, PHLDA1, PHF20L1, RIF1, ZMYM5, CHST1, URB2, KANTR, ZNF92, NLN, SMG1, LEF1, ZNF600, INTS6, H2AC15, RUMY1, SACK1D, BRIP1, ANKRD18A, DBF4, DMBT1, ZNF587, IL1RAP, CAPN8, HILPDA, LTB4R, TAS2R38, SNTB1, JADE3, MMP3, APLN, CACNG4, FZD6, E2F8, NOS3, BRSK2, FAM91A1, ACSL6, EDAR, ANO1, NBEAL2, ME1, MPHOSPH9, EEA1, TTYH3, BMAL2, ANAPC1, UGT2B15, FBXO5, SPDYE5, SRMS, RHBDF2, PRR36, NCAPG, SLC4A11, PIF1, CEP295, HTR1D, MGAT5, SAPCD2, PASK, RAD51AP1, FOXM1, DBNDD1, CXCL3, KCNH8, MEX3A, ZNF765, FGF18, NPC1L1, MAGEB17, TLX1, CEP290, FLVCR1, TNNT2, SORD, MDN1, WDR4, ANKRD26, CCNT2, MFSD12, AREG, ESF1, TNFRSF9, COL1A1, MNMIP1, ZNF852, CXCL11, TMEM63A, CFAP20DC, TFAP2A, ZNF485, RECQL4, DPY19L3, UNC5CL, CDCA5, TOPBP1, ZNF318, DEPDC1, IL11, ZMYM2, PAXBP1, ACTR5, ZFC3H1, AXIN2, TBX20, NEURL2, DUSP4, TG, MACC1, PTBP3, SUV39H2, AVL9, MCM6, KRT17, ZDHHC9, ADAM12, RRP1B, SKIL, CKAP2, TRAIP, USP31, CRIPTO, NAMPT, ALPP, KRTAP5-1, SACK1H, ZDHHC21, NFAT5, CEP83, NOLC1, DSG4, TNFSF11, SLC22A31, TOP1MT, PRPF40A, DDI2, NCOA6, STK31, F2R, CSTL1, MAD2L1, CDCA7, STPG4, CBX2, G0S2, TNFRSF11B, MTHFD1L, RNF43, TRIM29, AURKB, CACNA1D, GPR3, UTP25, STC1, HECW2, GPR157, NKRF, TMPRSS5, COL11A1, C9orf50, PLEKHS1, C2, ANKRD36C, SLC11A1, KLHL35, DNAH3, ZBTB41, CBX8, CKS2, CHAMP1, C6orf141, TTK, OGT, HSP90AB1, ALKAL1, IQANK1, ZNF217, STIL, SLC1A7, CCN6, PDIA2, CIT, SERPINE1, ZNF121, GAS2L3, CEMIP, HELLS, CBARP, PUS7, CDCA2, AGTPBP1, CUL4A, MSLN, TKT, RNF17, DHCR7, PCSK1, ZNF432, NEBL, SAXO5, TARBP1, RBM12B, OSBPL8, LMTK3, EPOP, U2SURP, HNF1A, CPAP, ARHGEF28, WDR3, CHD7, HMMR, AFAP1L1, LRATD2, TROAP, MZT1, GREM1, CCDC18, KRT80, UHRF1, OSBPL3, CTHRC1, SYTL5, SCML1, DHX37, JRKL, PMCH, MTRF1, SPIN4, PYCR3, PLAU, ARHGAP11A, DTL, LMO7, TSNARE1, ACLY, RPL37, KCNC3, SLC5A3, BLACAT1, PPAT, NUP155, PROX1, LY6G6C, ABCC2, GDPD5, SHISA2, NQO1, BNIP5, SERPINE2, WDR36, ATG9B, PAICS, HKDC1, LRRC36, SPICE1, OSM, JAG2, PTP4A3, EML4, VPS13A, FOXP4, KNTC1, TMEM41A, ZNF572, OAS2, SLC5A6, DGAT2, ZNF841, IRX3, DDX55, CYP2S1, ZNF507, MAPK15, IER5L, GTF2F2, RNF32, SALL4, PALM3, DLGAP5, NXPH4, ZNF761, FAP, ISM1, COL27A1, ICA1, CHAF1B, ULBP3, SHH, YOD1, TBC1D32, H3C6, RBL1, WDR62, ANKRD36, PRKAA1, DDX10, CDC25B, DUOXA1, IARS1, TDRD5, JAK3, POU6F2, GTSE1, CENPF, GRIN2D, NUP62CL, AMMECR1, DIO2, GNPNAT1, DOCK6, TTLL4, SLC16A6, DNAH2, AQP9, CCNA2, PLAUR, GINS1, DKC1, CYP4F2, TGFBI, ZNF283, GRIN2B, THUMPD2, L3MBTL1, DNAH1, WDHD1, GTF2H3, NOC3L, RGPD1, SHROOM4, SPMIP1, ZNF529, STXBP1, ZDHHC20, SLC22A3, RPP40, TICRR, GSDMC, TWIST1, E2F7, DNAH14, OTUD6B, ARHGAP11B, COL10A1, DLL4, IPO4, NIPBL, PROSER1, RNF183, TAF4B, SFRP4, ZBTB33, IGF2BP3, PABPC1L, CDC25A, C20orf204, IFI6, SOCS3, MOCOS, DSC3, MAT1A, CBX4, INHBA, PLK4, FOXN2, LMBRD2, CYP4F3, ELFN1, AGO2, CAD, DEPDC1B, B4GALNT4, BYSL, CDC20, ZBTB44, ARHGAP32, QSOX2, HAGHL, PLK2, SMIM24, JPH1, KCP, SLC2A12, KCNJ15, TGIF1, PPM1N, OLR1, SMC4, NANP, REL, GAD1, PSAT1, ZNF354B, LMNB1, MCM2, STX1A, WT1, ZNF765-ZNF761, RPGRIP1L, KIF15, CDCA3, SLC4A8, PRP4K, PHF6, CENPK, SH3TC2, SLC7A1, PRELID3A, KDR, NABP1, FCGR3A, INTS7, SELENOI, SKA3, RUNX1, RBP4, KIF2C, IL20RA, ZGRF1, KIF14, TPP2, ZNF860, RAD50, KIAA0319, FAM135A, ORC6, SNAI1, SQLE, GRPEL2, ELK4, HAUS6, PPP1R13L, MDFI, EPHX4, EPPK1, STK35, LRP4, NMU, LOC105375434, ATP13A3, VWA2, REG1A, CDKN3, EXO1, SINHCAF, HBEGF, ATXN7L2, LMCD1, FAM167A, ADGRE2, KLRG2, SPATA13, BFSP1, PLEKHA8, MMS22L, RFWD3, MMP1, SMC2, RGS16, DLL3, ANGPT2, IL6, BRCA1, GCN1, NUP160, GART, PUM3, IER3, FUT1, POSTN, CORIN, PSMG4, STK4, BCL11B, CCNB1IP1, LPCAT2, CST4, CHD1, ZMYND8, SLCO4A1, ZFP69B, NEK3, SHMT2, SLC19A1, HSD17B7, ITGA2, CYP2B6, LMNB2, E2F3, IGFBP3, SLC39A4, XKRX, CARMIL3, CLEC5A, MYBL2, HJURP, STARD4, GAN, SLC46A2, KIF11, THOC2, ERFE, TTBK1, TRIB3, CNTRL, SLC39A10, ZWINT, RBM41, GBP5, UTP20, CLCN5, DNAAF11, ZNF621, HCAR3, TAF2, C2CD4A, ROCK2, BHLHE40, H2AC11, RANBP2, ZNF367, PDCD11, RCL1, NR6A1, CHI3L1, MYOM3, NCAPH, SPAG5, RRP12, KIF20A, HIVEP1, STAT1, RUMY3, EFNA3, HOMER1, GEN1, ASPM, CXCL9, NCAPD2, COL8A1, SACK1B, SOX4, MROH5, MXRA5, PLXNA1, KPNA2, TIGD1, MCM8, EPSTI1, SYT7, STRA6, PITX2, CLDN2, ZNF114, TMEM132A, SHLD1, PKP1, LPGAT1, F5, RTN4RL2, ENPEP, ECT2, ZNF460, KIAA1958, ARGLU1, HOXB8, TEAD4, TOMM34, FOXP3, LDLR, ULBP2, NUP107, NAT10, C1GALT1, ATP11A, URB1, TWNK, ZC3HAV1L, RRM2, VEGFA, SLC17A9, SFXN3, UACA, YAE1, NOL4L, SELE, CLDN1, SKP2, S100A11, NOX4, BTBD8, TULP4, OXTR, TNFSF9, HELZ2, H2BC9, KIAA1549, WFDC13, TMEM74B, FGF14, TPX2, ESPL1, SCARB1, COL7A1, CIMIP2C, WNT3, IQGAP3, KIF27, TBC1D4, CARNMT1, PFAS, CGREF1, HLCS, LOC105374298, LOXL2, UBA6, FAM227A, WDR70, DUOXA2, DLEU7, GPR180, NUF2, FANCM, ORC1, GLYATL1, SLC2A1, GNL3L, E2F1, UTP4, RALGAPA2, PAN3, MIPEP, OTUB2, ADAMTS12, MOSPD1, FBXO41, MIS18BP1, REEP6, MARS2, TACSTD2, XPO4, LY6G6F-LY6G6D, PRR11, KIF20B, XPOT, NLRC5, MSH5, BTBD19, NDC1, COMP, CSMD2, LOC105373989, SOX9, MET, RIPK2, WDFY2, DHX34, CDC25C, ASPHD1, CKAP2L, DDN, IFITM1, RBM26, KCNE3, NUP58, R3HDML, H4C8, TFR2, TNNT1, XRCC2, TMPRSS13, KLK10, EZH2, CEACAM5, PTTG1, ACAN, CD55, MMP9, PDX1, PVR, FXYD5, NOP56, RAD18, HSPD1, H2BC4, EPHA8, FLT1, FIGNL1, IFT56, BDP1, DDIAS, ADAMTSL5, CXCL8, DMKN, PIGM, RNF24, GDF15, ZNF469, BICDL1, DNA2, ARFGEF3, KIF18B, ZNF736, NUDCD1, RGPD2, ZNF738, PLCB4, IL17D, SULT2B1, ZNF488, TGS1, MAP3K21, C5orf46, GRB7, PRSS33, MYADML2, SIM2, ATP9A, ATP7B, KIF26B, LOC101927345, GTPBP4, ZNF567, BUB1B, PLEKHN1, TRIM66, CHML, SOCS4, POLR3G, ADAT2, MTFR2, MSX1, LOX, PLAGL2, LZTS1, GPR4, HS6ST2, SPEF2, ZSWIM1, ZNF292, G2E3, NCR3LG1, MYBBP1A, H3C8, VCAN, CFAP157, CENPA, CCSER1, SPATA25, SLC13A3, KLHL31, CGAS, CDKN2A, GAPDHS, TRAF5, ADNP, TAF1A, WDR43, ZNF300, INSIG1, RFC3, PMAIP1, POGLUT1, SMOX, NUSAP1, DDX21, CXCL5, YBX2, MRE11, RCBTB1, DPEP1, PPRC1, NFXL1, RTKN2, BCL6B, NEIL3, PCSK4, CST2, CIP2A, CCDC14, PMFBP1, ICAM1, NPHP4, ANLN, RLIM, TTI1, PARPBP, BGN, CLDN12, DUOX2, ZNF280C, SRPX2, AZGP1, TAF1D, EGFL6, CFAP251, FMNL2, LOC112268458, LZTS3, KRT23, BRCA2, TTC17, MYO1B, ALDOB, ANKS6, SLC7A6, IL1A, ARL5B, CCNF, ZNF525, LRRC69, RHPN1, EPHA2, RAD1, CLSPN, AMH, PLK1, PRLR, ADAMTS2, PLA2R1, DDX31, CPOX, ENTPD2, CD80, DCAF13, PBK, CCDC150, NECTIN1, DACH1, SYNCRIP, PDP2, SRPK1, IPO5, ZNF431, CDH11, ERV3-1-ZNF117, GTF2IRD1, BTNL9, EREG, ESM1, ZNG1E, PRR16, SLC6A6, SPP1, ZNF695, MTBP, SLC25A32, CCDC186, ZNF708, SLC6A20, POLR1B, HELB, RBM39, NOL6, CCND1, MMP11, LGR6, TSEN2, SLC7A5, RAD51AP2, ATAD5, CHORDC1, PRODH, PGF, LIPG, ITGA11, MFAP2, SF3B3, GABRD, NKPD1, TXLNG, CCL24, TRIM59, GRHL1, OAS3, ANKRD36B, PCSK9, SAMD5, FNDC10, CTSV, SERPINB5, PAQR4, CCNO, RNF6, TCERG1, TBX5, PGAP1, WNT5A, RBAK, POU5F1B, CREBZF, LAPTM4B, TREM1, OBI1, TNFSF15, DIS3, CBFB, KNL1, GRAMD1A, TASP1, TCF7, TGIF2, APOBEC1, HMGCS1, WFDC10B, NAA16, BORA, SPHK1, ACTR3B, RAB15, STAG3, UBE2C, INCENP, LRP11, CD46, RUMY2, KIF23, NT5DC2, PACC1, VASH2, GRIP2, SNRNP48, LRRC8E, ODF2, FIBCD1, MUC5AC, MKI67, PIK3C2A, HROB, PLA1A, CDH24, PRRG1, FABP6, CEP76, NCOA3, OXGR1, SP5, DHX33, KIFC1, CEACAM6, TNS4, MCM10, NEK2, FSD1L, NOL8, ENC1, LGR5, CPSF6, ARID3A, HMGA1, TET3, KDM7A, MYC, CST1, PRC1, CDC7, PFKFB3, SLC34A3, PCID2, PARD6B, TNNC2, SPIN3, EVA1A, SEH1L, PLXDC1, SPRED3, DACT1, HPDL, AP1S3, NOP58, MLXIPL, ERCC6L, TTLL10, CDCA8, ZNF12, IRS2, HEATR1, FKBP10, HSPH1, NCAPG2, HOXB6, RUMY4, EVPL, ZBED6, TNFRSF12A, PNPT1, KIF4A, ZBTB21, KIF18A, VSNL1, DIAPH3, FSCN1, MCIDAS, WDR75, FANCB, XRN2, CA9, MOK, FOSL1, RAP2A, GVQW3, LY6G6F, CELSR3, SHCBP1, POU4F1, TMEM97, TMPO, GAS2, NOTUM, ZNF518A, TIMP1, TGDS, BIRC5, PALS2, NT5DC4, SLC35D3, ANXA10, CEL, PRDM13, TESC, CDH3, SPTBN2, JMJD1C, KIF12, ZNF267, GGACT, NKTR, TEX10, COXFA4L2, CCDC78, AOAH, ZNF792, GPR63, KRT6B, MMP7, SMC6, SBNO1, NADK2, NUFIP1, CYP2W1

Column: 12672_2025_1989_MOESM2_ESM.xlsx-Upregulated_RNAseq-GSE196006
Genes (1358): PARPBP, PDZK1IP1, DCLRE1B, RPS16, POLR1D, HELLS, NEK6, HAGHL, METTL26, PCP4, RANBP1, PRIM1, SORD, HJURP, SPATA17, PSMA7, TMEM74B, GNG4, POLR1C, NAA20, SLC12A2, ZNF367, CDKN2A, SLC6A4, SAA2, ZSWIM4, KCNH8, GTF3A, SKA1, PODXL2, RPS18, LARGE2, LIPG, STIL, CDCA4, E2F7, ONECUT2, KCTD14, TOMM5, ESM1, CADPS, ALDH4A1, REG1A, CEL, TRIM59, GLO1, UNC5CL, TMA16, MMP10, HMBS, MELK, NUDCD1, MRGBP, S100A11, GEMIN6, STMN3, ACSL6, PTPN13, PCDHB9, RPS15, NKD2, ANLN, KIF14, WDR90, C2, PRR7, HILPDA, UNC93A, HOXA9, LOC112267992, ACTR3B, WDR74, TMEM123, KIF18A, PMAIP1, PKP1, CFB, STOX1, IDO1, PAK6, CRLS1, PSPH, CYP2W1, HSPA6, H4C5, WDR72, WDR38, BOLA2B, SMAD6, RPS13, MEGF6, ANOS1, SBK1, SLC4A8, LRRC34, KIF4A, GCAT, MROH6, IFITM3, PUS7, MET, WNT2, CCDC192, RPL37A, DNAH10, MACF1, TPX2, RPF2, PPIA, CDCA2, EDAR, TNMD, ABCA13, SETSIP, HTR1D, GRB7, GTSE1, CMSS1, RPL29, TRIM54, ROBO2, RPL8, LY6E, MORC4, DNAJC15, ACBD7, SAA2-SAA4, RPL22L1, APCDD1, TRIP6, PTRH1, SPINDOC, LRRN1, TMEM178B, RBP1, CDC25C, NOPCHAP1, MTERF3, ASF1B, POT1, CBX3, BMP4, LACTB2, POLE2, MMP9, PCID2, GAS2, TIMP1, RPSA, MAD2L2, HACD3, MIX23, ERICH2, PHF19, SLC39A10, MYEOV, ZNF90, EXOSC7, GRHL3, MYL11, HIKESHI, KLK6, WDR12, SPICE1, SLC12A8, DNAAF11, SLC30A2, UPK3A, EPHB3, DTNB, RBP2, NALF1, FANCB, SLC35E4, CXCL1, SSX2IP, TMEM92, C1QTNF9B, CCL11, MACC1, ASCL2, SLCO4A1, MALSU1, SMOX, SERPINB5, RHPN1, ACTL10, MFSD12, GPSM2, NIFK, ADAMTS12, C15orf62, RUVBL1, PALM3, ZCCHC7, WNT5A, PIMREG, NMB, ERCC6L, VWA2, TRMT6, XRCC2, LAPTM4B, CCT6A, FOXS1, GPR180, DSG3, NAA10, EBPL, DUSP2, RNF43, ASNS, HSPH1, FUT1, EPHB2, RARG, ZNF280B, NR0B2, RFC3, AGT, CLEC5A, NELFCD, KLHL35, CHAF1B, MRPL57, KIF9, SLC5A6, CCL4L2, CDT1, HYAL3, PYCR1, KHDRBS3, LIN9, MRPS12, URB2, TRAP1, HSPD1, TGFBI, MTHFD2, PRR36, HYPK, DEPDC1, ZFP69B, C2orf15, PRSS22, PIPOX, QPCT, RPL31, TMEM258, HGF, EXOSC5, CBX2, IL1A, PPA1, CPNE1, CKAP2L, OTUD6B, TICRR, CLSPN, EEF1AKMT4, DTD1, TUBB3, RPL32, ACTRT3, PBK, E2F5, KLHL32, MTG2, PMFBP1, PLAGL2, LSM7, POLR1A, RAD51AP1, PITX1, TRMT1, DSCC1, POC1B, POLR1B, DTYMK, POLA1, BYSL, SLC25A32, TLCD3A, CENPA, FBXO5, EXOSC3, TRIM66, HOXB8, CXCL6, GSTP1, JPH1, SLCO1B3-SLCO1B7, STX1A, LHFPL7, GALK1, CXCL2, TBC1D16, MSL3B, BBLN, PCSK1, IMPDH2, TYRO3, NME2, RPL7A, PM20D2, LYPD5, IER5L, NUSAP1, SSB, BIK, RACGAP1, TTI1, CXCL3, SLCO1B3, NBEAL1, MANEAL, DPH2, ZNF883, ASB9, SSC4D, LMNB2, ODAM, BIRC5, KIF18B, RMI2, NEIL3, PALB2, FRMD5, ZNF792, POP1, REG4, BRCA1, BLACAT1, ALDOB, SPAG17, KIF15, PTP4A3, ZNF485, ELOC, PRICKLE3, CHEK2, SLC6A6, SDHAF3, RPL12, DSN1, PDX1, ANKRD39, UBE3D, SNTB1, ANO1, DCAF13, IL20RA, C4orf46, VENTX, TMEM161A, ESCO2, FAM161A, ADAMTS6, FAM227A, HUNK, PUM3, IGFBP2, CFAP20DC, TNFAIP6, CKS1B, KLHL31, GOLGA7B, PPIAL4C, E2F1, CFAP157, EFNA3, DDX21, KCNV1, PUS1, PACSIN3, ZNF121, R3HDML, APLN, PLEKHG4, NOX4, EIF3H, OLR1, TFDP1, NTAQ1, RLIG1, NUDT1, NOS2, DNA2, FREM2, FBXO16, CIP2A, NLE1, GALNT6, AHCY, SPC25, CCR3, GGCT, KCNN4, CENPW, FBL, NECTIN4, S100A3, TP73, NAT10, FTSJ1, POLQ, MSX1, LRRC10B, CCDC167, GJB4, RPLP0, SHMT2, ADA, SPINK1, TERT, SLC7A11, CCL20, ATP6V1E2, ETV4, TOP2A, TNFRSF19, CKLF-CMTM1, GINS1, TFAP2C, CELSR1, IL23A, UBE2C, RBIS, CEP72, TGDS, FAM241B, NEK5, ABCC2, ZNF593, RAD54B, PFDN4, PXYLP1, PCNA, LDLRAD3, CDC7, SLC13A3, DPEP1, CEBPE, RUMY4, TDRD5, POMP, GPX8, HOMER1, RIN1, GTF2IRD1, EPHX4, SHCBP1, RPS7, SLC28A3, TMPRSS3, CIBAR1, FADS2, CDCA3, RUBCNL, CENPI, OXGR1, OLA1, CARD14, RRP15, POLR2K, MMP3, ZFAND1, MXRA5, GAL, TREM1, PTPRO, POLR1H, DNAJC2, PAM16, CXCL8, STEAP1, GLYATL1, NDUFAF2, S100A8, FNDC10, MYBL2, NAA80, SEC61G, DDX10, MMP7, EXOSC8, PLP2, HSPE1-MOB4, CEMIP, MMS22L, ZNF391, TNNC2, TMEM97, DBNDD1, MSLN, MOCS3, GARS1, FOXQ1, YAE1, EGFL6, NME1-NME2, NOLC1, PCSK9, MFSD2B, MAD2L1, DHDH, OLFM4, MATCAP2, CMTM7, CAD, MRPL50, DSC3, GDF15, MZT1, MLF1, LDHB, RPS19, NUFIP1, RPL39, SNRPD1, UCHL3, SOX9, POFUT1, CNTNAP2, ALG3, CCNB1, SLC7A1, GINS2, IL24, HOXA11, AQP9, RPS2, CENPH, TMSB15A, METTL5, ZNRD2, CKLF, TPD52L1, VSIG1, NKD1, CYP27B1, DUS4L, CHAC1, MSANTD3-TMEFF1, KNTC1, PCBD1, FGGY, SLC2A12, KNSTRN, S100P, TCN1, ANKRD22, SSBP1, GGH, UBE2S, DMKN, MLXIPL, REG1B, PYCR3, CD55, PLCB4, DEPDC1B, SCML1, SLC6A14, H3C8, PSAT1, RAB5IF, SMYD5, FANCG, GPR143, TEX30, RAN, CDK4, ZDHHC9, BRIX1, RUMY1, FAM111B, IPO5, PAQR4, PDRG1, SUV39H1, MIF, PPP1R14B, FUT4, PI3, DHCR7, CYP4X1, DIAPH3, ANXA3, RPL36, VSNL1, NUP62CL, RPA3, SS18L2, RCL1, IL13RA2, CCDC138, DDX27, CCDC73, IL17D, PKMYT1, CHRNA5, LYAR, AXIN2, TNS4, WDR3, BCL2A1, CDCA5, CDCA7, GLS2, MCM6, MDFI, GGACT, BNIP3, LSMEM2, PSMG4, TMEM182, FGFR4, TMEM237, XPOT, DUSP14, CCL17, DGAT2, RHEBL1, NPM1, IL1RN, SKA3, ZNF695, HPN, SULT2B1, NR2C2AP, SLC17A9, MRPL3, MME, FTCDNL1, DDX43, KIF2C, REG3A, CXCL10, WNT3, BCL2L12, COL9A3, CACYBP, GRIN2B, BRIP1, HASPIN, SLC4A11, GRIN2D, NANP, CDC6, SLC27A5, DNAH2, BRCA2, SNRPB2, EPHB1, SHH, KIF23, CKAP2, INTS13, ACTL6A, RPS6, TMEM52, MAPK15, SNAI1, METTL1, GDPD5, XPO5, ZWINT, MYC, SEZ6L2, GINS4, UQCC5, SNRPD2, TMEM252, TAMM41, BMAL2, PRDX4, DOK7, RAC3, PEMT, PROX1, TWNK, PROCR, DPCD, CHPF, SP6, ALKBH2, MMP1, GPX2, CLDN2, SNRPG, FERMT1, STC1, POC1A, SNX10, KNL1, CDK5RAP1, LYRM4, RPL36A, EVPL, CDC25A, BRSK2, NOP2, PNO1, CENPK, DBF4, SUV39H2, PRELID3A, ATG9B, MEST, REXO2, BUB1, PF4, SLC7A5, CFAP45, POLR3K, NPM3, CXCL9, SNRPB, EIF4EBP1, TRIM7, DUOXA2, TCFL5, WNT11, RTN4RL2, HSP90AB1, BFSP1, LGR5, DKC1, HMGB3, OTUB2, ITGA11, POLB, THOC3, CLPB, MRPL17, FBXL16, SHROOM4, SOX4, TGIF2, H1-4, ATP6V1F, TMEM63A, ERP27, LAIR2, FOXJ1, MSANTD3, TNFRSF10C, C5orf34, GCSH, EVA1A, EIF3M, NEK2, MTFR2, IFITM1, HMGA1, CENPM, FIBIN, RAE1, FHAD1, TNFRSF12A, PLEKHN1, CDCA8, TFPI2, SAXO5, KLC3, PODXL, FOLR1, SGO2, RPL37, MAGOHB, MTBP, SRPK1, CHCHD6, PPAT, RPS5, E2F8, CCDC86, ENTR1, RRP1, ZP3, MUC5AC, IL36R, TNFSF11, DPM1, RDM1, IL33, ADAM32, CHI3L1, PPM1H, BARD1, ULBP3, METTL27, RANBP17, F2RL2, EEF1E1, IQANK1, EIF3B, CLDN1, TXLNG, BOD1, STRIP2, MCM2, CCDC34, ARHGDIG, KRT17, FAM89A, LRP11, CENPE, DEFA6, NMU, SINHCAF, MCM10, C4BPB, PRMT3, CENPF, CCNF, MSX2, TAF1D, GTPBP4, TRIB3, MKI67, MCM4, TEX10, CYSRT1, SMTNL2, FEN1, ZNF572, POLD2, ANKRD13B, FOSL1, GINS3, TESC, ABCE1, NOL8, RNASEH2B, PSRC1, FPR1, TMEM147, EIF5A2, ZBTB12, GNL3, C2CD4A, RIPK2, PMCH, NUF2, TXNRD3, CEP15, MEX3A, CLIC3, AJUBA, KLK10, CCNB2, BACE2, IL11, DNAH5, PFDN2, COL11A1, IRAK1BP1, STK31, LZTS3, TTK, ASGR1, IQGAP3, KIF20B, APLF, SEM1, AMOT, XPO4, CDK2, CCDC78, RPL18A, TSEN15, TFAP4, DTL, CLCN4, CCNB1IP1, ASIC1, SLC43A1, TNFRSF6B, COL8A1, TMEM45A, TRIP13, GABRP, PCMTD2, TIMM10, GTF2F2, RPL35A, CCDC150, H2AC25, CENPQ, NPTX2, FANCD2, PDE10A, CPNE7, RPL7, MIS18A, CA9, SNRPE, KPNA2, PLS3, FAP, ASPHD1, TMEM198, EPOP, ITGB8, PTK7, RPL26L1, POLA2, LSM5, PHKA1, RTEL1, HMGB1, POGLUT2, CENPN, EXO1, DAB1, ARHGAP11B, TMEM9, LSM2, POLR2I, ATAD5, DLGAP5, CDH3, CFAP251, PARVB, ORC6, MTAP, PDCD2L, MCMDC2, EIF1AX, GRM8, POLR3G, DNMT3B, LRRC36, KIFC1, CEP41, IMPDH1, CRIPTO, GRPEL2, CCL3, RRM2, MACROD1, NOC3L, WDR77, B4GALNT4, CCL3L3, LIF, UTP4, SLC25A15, PPIH, SCD, FBXO41, PPIL1, LILRA5, OBI1, EZH2, EDNRA, FANCI, RPL30, SPTBN2, FZD3, ANKFN1, RFC4, EIF2S2, PALS2, NFE2L3, FCGR1A, RNF32, JAG2, RRP9, ACAN, DNAAF4, UTP25, MAP7D2, DUOX2, ASPM, IFITM2, GNB1L, GPR84, CRIPTO3, PARD6A, ITGA2, RCN1, ZNF66, SNRPC, LMTK3, LHFPL3, TEDC2, CDC20, KRT80, GPT2, SPC24, CCNO, TOMM34, CST1, FIGNL1, BHLHE40, GZMB, PRR19, PHGDH, NEBL, UTP14A, CEP78, NALF2, MRPL36, EREG, RPS15A, FCGR3A, ENC1, RPS20, BUB1B, SLC6A20, WDR62, SIM2, RPL27A, SLC29A1, CYP39A1, EXOSC2, PDCD5, SPDL1, ZNF239, CDKN3, S100A2, FCHO1, PAFAH1B3, FGF18, RTN4R, OXTR, RASSF10, STMN1, HMMR, TG, RUMY2, HPDL, LRRC8E, BORA, DIO2, SPP1, RPS21, RRS1, CTHRC1, HROB, CCL24, SLC22A3, CFAP97, IFRD2, CBX8, SH3TC2, HS6ST2, TKT, ARID3A, DDX31, PLK1, RPP40, ATP11A, SPIN3, KLK11, ADCY3, CBX4, SND1, TRIM29, SGO1, TNFSF15, PLK4, RUMY3, TOP1MT, C9orf43, DUSP10, CEP55, LMBR1, PADI1, MINDY4, RAD18, GNPDA1, TNFSF9, PTPRU, PIERCE1, FKBP10, DNAH14, MNS1, KIF26B, RPS12, KIF11, UBD, RAB36, GVQW3, PRKDC, FCGR3B, OSBPL3, SNRPF, PAK1IP1, LAGE3, NT5DC4, MRPS23, COCH, SP5, MTHFD1L, LOXL2, LGR6, RNASEH2A, CSE1L, MCM7, FOXM1, BLM, CGREF1, ZMYND19, CMTM8, DACH1, ACTR5, RAD54L, CDK1, CDC25B, CCL26, MMP11, RASL10B, SYNE4, PSMA2, ZC3HAV1L, HM13, MYCN, EEF1AKMT4-ECE2, NOS3, SPON2, TK1, SMC4, FPR2, CHEK1, MCM3, NXT1, HEPHL1, RTKN2, ACSL4, TRAIP, F12, NCAPG, IRAK2, SKP2, CYB5R2, SCUBE3, SIGMAR1, CIMIP2C, PRR11, MND1, NTMT1, HAUS6, ROMO1, RPSA2, SRMS, HSPE1, MFAP2, TRPV4, UBE2T, EPHB4, AURKB, UHRF1, SPINK4, ATAD2, INHBA, NPM2, RPL27, CETN2, ZNRF3, KRT7, NHP2, NUP37, ORC5, PPIAL4A, ZNF724, DPM2, STRA6, NOP56, RIBC2, PACC1, ZWILCH, APOC2, LSM8, AQP3, SPATA33, GRIP2, TFR2, IARS1, TACSTD2, SPMIP1, WDHD1, ARHGAP11A, ARMC10, BOP1, RPS3, NUP35, FBXW9, RPL38, DHX34, NDC80, LRRC2, AZGP1, FXYD5, DCUN1D5, SACK1D, FADS1, GMPS, AURKA, ECT2, AGTRAP, WDR43, TIMELESS, TROAP, RPL36A-HNRNPH2, SMC2, RPUSD4, CELF5, C19orf53, LIPM, KIAA1549, SLC9B2, OIP5, TMPRSS13, FBXO2, CCNA2, CPS1, WDR35, SQLE, GRAMD1A, PCLAF, PNMA2, ZNF860, CKS2, BUB1B-PAK6, IMMP2L, SAMD5, DUSP15, KREMEN2, LRFN4, ADRA2C, STC2, ATP5F1E, RPS17, EEF1AKMT1, CD44, RRP12, KRTAP5-1, LRP8, PAICS, KCP, SAMD10, SLC38A5, NT5DC2, JADE3, CCDC74A, FSBP, SAA1, SPNS3, TIMM50, CTSV, NOB1, PRC1, CXCL11, NCAPG2, KRT23, TGIF2-RAB5IF, CKMT2, GLA, SCML2, TCF7, GRHL1, PRSS33, PDPN, OVGP1, CFAP263, TP53RK, DUSP4, PPM1N, TOMM6, ORC1, ERVMER34-1, SPIN4, TRPM2, NCAPH, DSG4, ADK, DDIAS, GAPDHS, DUOXA1, NHS, RFT1, NOD2, SAPCD2, NIT2, CFAP68, RASGEF1A, EIF3E, RPL18, POLR1F, SRPX2, KHK, TMEM67, RAD51, FMO3, POU5F1B, NCR3LG1, MMP12, ITGB3BP, SPTBN5, RBL1, REEP6, SRM, CHTF18, TIGD1, ANGPT2, BMP7, TIMM8A, RPL35, CDC45, TAF1A, IGSF23, NKRF, SHLD1, CELSR3, CXCL5, LCN2, PPIAL4G, HPRT1, COL7A1, TMEM132A, CENPU, RPL14, ANKEF1, RPGRIP1L, KIF20A, PSMG1, PABPC1L, NOL6, PMEPA1, FOXRED2, GALNTL6, CTTNBP2, NOP58, FGFRL1, IFT22, TNIP3, TEAD4, PTTG1, MCM8, HAUS7, PCNP, NME1, NUTF2, WDR4, RECQL4, MRPS17, CCNE1, RNF183, HGH1, IFT56, CDK5, TBC1D30, XKRX, NUP155
